Paper: PMC7480002 (part 1 of 2)
Source: Rummagene, which extracts columns of genes from supplementary tables. Genes are given as human symbols even where the study used another organism, and not in the table's order.

Column: 10577_2020_9639_MOESM17_ESM.xlsx-Sheet1-PreyGene
Caption: the concept of regulatory effects of HSRS on VIP-encoding genes, 229 of 332 genes (**6**)  Supplemental Table Set S6. (XLSX 25 kb)
Genes (162): AASS AATF ABCC1 ACADM ACSL3 ADAM9 ADAMTS1 AGPS ANO6 AP2A2 AP3B1 ARF6 ARL6IP6 ATE1 ATP13A3 ATP1B1 ATP6V1A BAG5 BRD2 BRD4 CDK5RAP2 CENPF CEP135 CHPF2 CIT CLCC1 COL6A1 COLGALT1 COMT CRTC3 CUL2 CWC27 CYB5R3 DCAKD DCTPP1 DDX10 DNAJC19 DNMT1 DPH5 DPY19L1 EDEM3 ERC1 ETFA EXOSC2 F2RL1 FAM8A1 FAR2 FBLN5 FBN1 FBN2 FBXL12 FKBP7 FYCO1 GCC1 GCC2 GGH GHITM GNB1 GNG5 GOLGA2 GOLGA7 GOLGB1 GRPEL1 HDAC2 HOOK1 HS2ST1 HSBP1 IDE IMPDH2 INHBE INTS4 ITGB1 JAKMIP1 LARP1 LARP4B LARP7 LMAN2 LOX MAP7D1 MARK2 MARK3 MAT2B MDN1 MFGE8 MIB1 MOV10 MRPS27 MTCH1 NARS2 NDFIP2 NDUFAF2 NDUFB9 NEK9 NGDN NIN NINL NLRX1 NOL10 NPTX1 NUP210 NUP214 PABPC1 PCNT PCSK6 PITRM1 PKP2 PLAT PLEKHA5 PLEKHF2 PLOD2 POFUT1 POLA1 POR PPT1 PRKAR2B PRRC2B PTBP2 RAB10 RAB18 RAB2A RALA RAP1GDS1 RBM28 RBX1 RDX REEP5 RIPK1 RPL36 RTN4 SCARB1 SCCPDH SDF2 SEPSECS SIL1 SIRT5 SLC25A21 SLC30A9 SMOC1 SRP19 STC2 STOM SUN2 TAPT1 TBCA TBK1 TCF12 THTPA TIMM8B TIMM9 TLE1 TLE3 TM2D3 TMED5 TRIM59 UGGT2 USP13 USP54 VPS39 WFS1 ZC3H18 ZNF318 ZNF503

Column: 10577_2020_9639_MOESM17_ESM.xlsx-Sheet1-PreyGene_1
Caption: the concept of regulatory effects of HSRS on VIP-encoding genes, 229 of 332 genes (**6**)  Supplemental Table Set S6. (XLSX 25 kb)
Genes (229): AASS AATF ABCC1 ACAD9 ACADM ACSL3 ADAM9 ADAMTS1 AKAP8 AKAP8L AKAP9 ALG5 ALG8 ANO6 AP2A2 AP2M1 AP3B1 ARF6 ARL6IP6 ATE1 ATP13A3 ATP1B1 ATP6V1A BCKDK BRD4 BZW2 CCDC86 CDK5RAP2 CENPF CEP112 CEP135 CEP250 CEP350 CEP68 CISD3 CIT CLCC1 CNTRL COL6A1 COLGALT1 CRTC3 CSNK2A2 CSNK2B CUL2 CWC27 DCAF7 DCAKD DDX10 DNAJC11 DNAJC19 DPH5 DPY19L1 EDEM3 EIF4H EMC1 ERC1 ERGIC1 ERLEC1 ERMP1 ERP44 ETFA EXOSC2 F2RL1 FAM162A FAM8A1 FAR2 FASTKD5 FBLN5 FBN1 FBN2 FBXL12 FKBP15 FYCO1 G3BP1 G3BP2 GCC1 GCC2 GGCX GGH GHITM GIGYF2 GNB1 GNG5 GOLGA2 GOLGA3 GOLGA7 GOLGB1 GORASP1 GPX1 GRPEL1 HDAC2 HECTD1 HMOX1 HOOK1 HS2ST1 HS6ST2 HSBP1 IDE IL17RA IMPDH2 INTS4 ITGB1 JAKMIP1 LARP1 LARP4B LARP7 LMAN2 LOX MAP7D1 MARK1 MARK2 MARK3 MAT2B MDN1 MFGE8 MIB1 MIPOL1 MOV10 MPHOSPH10 MRPS2 MRPS25 MRPS27 MRPS5 MYCBP2 NARS2 NAT14 NDFIP2 NDUFAF1 NDUFAF2 NDUFB9 NEK9 NEU1 NGDN NGLY1 NIN NINL NOL10 NPC2 NUP210 NUP214 NUP54 NUP88 PABPC1 PABPC4 PCNT PCSK6 PDE4DIP PIGO PITRM1 PKP2 PLEKHA5 PLEKHF2 PLOD2 PMPCA PMPCB POLA1 POLA2 POR PPT1 PRIM2 PRKAR2A PRKAR2B PRRC2B PTBP2 PTGES2 PVR QSOX2 RAB10 RAB14 RAB18 RAB1A RAB2A RAB7A RAB8A RALA RAP1GDS1 RBM28 RBM41 RBX1 RDX REEP5 REEP6 RHOA RIPK1 RPL36 RRP9 RTN4 SBNO1 SCAP SCARB1 SCCPDH SDF2 SEPSECS SIL1 SIRT5 SLC25A21 SLC27A2 SLC30A6 SLC30A9 SLC44A2 SMOC1 SNIP1 SRP19 SRP54 STC2 STOM STOML2 TAPT1 TBCA TBK1 TBKBP1 TCF12 TIMM9 TLE1 TLE3 TM2D3 TMED5 TMEM97 TRIM59 TRMT1 TUBGCP3 TYSND1 UGGT2 UPF1 USP13 WFS1 ZC3H18 ZC3H7A ZNF503

Column: 10577_2020_9639_MOESM17_ESM.xlsx-Sheet2-PreyGene
Caption: the concept of regulatory effects of HSRS on VIP-encoding genes, 229 of 332 genes (**6**)  Supplemental Table Set S6. (XLSX 25 kb)
Genes (250): AASS AATF ABCC1 ACAD9 ACADM ACSL3 ADAM9 ADAMTS1 AGPS AKAP8 AKAP8L AKAP9 ALG5 ALG8 ANO6 AP2A2 AP2M1 AP3B1 ARF6 ARL6IP6 ATE1 ATP13A3 ATP1B1 ATP6V1A BAG5 BCKDK BRD2 BRD4 BZW2 CCDC86 CDK5RAP2 CENPF CEP112 CEP135 CEP250 CEP350 CEP68 CHPF2 CISD3 CIT CLCC1 CNTRL COL6A1 COLGALT1 COMT CRTC3 CSNK2A2 CSNK2B CUL2 CWC27 CYB5R3 DCAF7 DCAKD DCTPP1 DDX10 DNAJC11 DNAJC19 DNMT1 DPH5 DPY19L1 EDEM3 EIF4H EMC1 ERC1 ERGIC1 ERLEC1 ERMP1 ERP44 ETFA EXOSC2 F2RL1 FAM162A FAM8A1 FAR2 FASTKD5 FBLN5 FBN1 FBN2 FBXL12 FKBP15 FKBP7 FYCO1 G3BP1 G3BP2 GCC1 GCC2 GGCX GGH GHITM GIGYF2 GNB1 GNG5 GOLGA2 GOLGA3 GOLGA7 GOLGB1 GORASP1 GPX1 GRPEL1 HDAC2 HECTD1 HMOX1 HOOK1 HS2ST1 HS6ST2 HSBP1 IDE IL17RA IMPDH2 INHBE INTS4 ITGB1 JAKMIP1 LARP1 LARP4B LARP7 LMAN2 LOX MAP7D1 MARK1 MARK2 MARK3 MAT2B MDN1 MFGE8 MIB1 MIPOL1 MOV10 MPHOSPH10 MRPS2 MRPS25 MRPS27 MRPS5 MTCH1 MYCBP2 NARS2 NAT14 NDFIP2 NDUFAF1 NDUFAF2 NDUFB9 NEK9 NEU1 NGDN NGLY1 NIN NINL NLRX1 NOL10 NPC2 NPTX1 NUP210 NUP214 NUP54 NUP88 PABPC1 PABPC4 PCNT PCSK6 PDE4DIP PIGO PITRM1 PKP2 PLAT PLEKHA5 PLEKHF2 PLOD2 PMPCA PMPCB POFUT1 POLA1 POLA2 POR PPT1 PRIM2 PRKAR2A PRKAR2B PRRC2B PTBP2 PTGES2 PVR QSOX2 RAB10 RAB14 RAB18 RAB1A RAB2A RAB7A RAB8A RALA RAP1GDS1 RBM28 RBM41 RBX1 RDX REEP5 REEP6 RHOA RIPK1 RPL36 RRP9 RTN4 SBNO1 SCAP SCARB1 SCCPDH SDF2 SEPSECS SIL1 SIRT5 SLC25A21 SLC27A2 SLC30A6 SLC30A9 SLC44A2 SMOC1 SNIP1 SRP19 SRP54 STC2 STOM STOML2 SUN2 TAPT1 TBCA TBK1 TBKBP1 TCF12 THTPA TIMM8B TIMM9 TLE1 TLE3 TM2D3 TMED5 TMEM97 TRIM59 TRMT1 TUBGCP3 TYSND1 UGGT2 UPF1 USP13 USP54 VPS39 WFS1 ZC3H18 ZC3H7A ZNF318 ZNF503

Column: 10577_2020_9639_MOESM17_ESM.xlsx-Sheet2-PreyGene_1
Caption: the concept of regulatory effects of HSRS on VIP-encoding genes, 229 of 332 genes (**6**)  Supplemental Table Set S6. (XLSX 25 kb)
Genes (141): AASS AATF ABCC1 ACADM ACSL3 ADAM9 ADAMTS1 ANO6 AP2A2 AP3B1 ARF6 ARL6IP6 ATE1 ATP13A3 ATP1B1 ATP6V1A BRD4 CDK5RAP2 CENPF CEP135 CIT CLCC1 COL6A1 COLGALT1 CRTC3 CUL2 CWC27 DCAKD DDX10 DNAJC19 DPH5 DPY19L1 EDEM3 ERC1 ETFA EXOSC2 F2RL1 FAM8A1 FAR2 FBLN5 FBN1 FBN2 FBXL12 FYCO1 GCC1 GCC2 GGH GHITM GNB1 GNG5 GOLGA2 GOLGA7 GOLGB1 GRPEL1 HDAC2 HOOK1 HS2ST1 HSBP1 IDE IMPDH2 INTS4 ITGB1 JAKMIP1 LARP1 LARP4B LARP7 LMAN2 LOX MAP7D1 MARK2 MARK3 MAT2B MDN1 MFGE8 MIB1 MOV10 MRPS27 NARS2 NDFIP2 NDUFAF2 NDUFB9 NEK9 NGDN NIN NINL NOL10 NUP210 NUP214 PABPC1 PCNT PCSK6 PITRM1 PKP2 PLEKHA5 PLEKHF2 PLOD2 POLA1 POR PPT1 PRKAR2B PRRC2B PTBP2 RAB10 RAB18 RAB2A RALA RAP1GDS1 RBM28 RBX1 RDX REEP5 RIPK1 RPL36 RTN4 SCARB1 SCCPDH SDF2 SEPSECS SIL1 SIRT5 SLC25A21 SLC30A9 SMOC1 SRP19 STC2 STOM TAPT1 TBCA TBK1 TCF12 TIMM9 TLE1 TLE3 TM2D3 TMED5 TRIM59 UGGT2 USP13 WFS1 ZC3H18 ZNF503

Column: 10577_2020_9639_MOESM12_ESM.xlsx-Treefam-GREAT_version_3_0_0
Caption: functions, genetic and metabolic pathways, cellular compartments, and gene expression perturbations (Supplemental Table Set **S1**)  Supplemental Table Set S1. (XLSX 268 kb)
Genes (332): ABHD10 ABRA ACOXL ADI1 ADM ADPRS AK5 ALDH16A1 ANAPC16 ANKLE2 AP5S1 APAF1 ARHGEF39 ARLN ARMH3 ASPSCR1 ATMIN ATP23 ATP5PD ATXN10 AUP1 BBS2 BCL2L14 BHLHA9 BUD13 C3orf38 C6orf62 C9orf72 CADM1 CADPS CALML6 CARM1 CARTPT CBFB CBR4 CCDC167 CCDC182 CCDC33 CCSAP CD2 CD34 CDHR5 CENPU CEP76 CEP97 CFAP410 CHCHD1 CHST15 CLYBL CMAS CMPK2 COA1 CPPED1 CRB3 CRIPT CRNKL1 CTIF CYP46A1 DALRD3 DEAF1 DEFB136 DERL1 DET1 DISC1 DNHD1 DNTTIP1 DPM3 DRC4 DSN1 DXO DYNC2H1 EAPP ECT2L EEPD1 EMX1 EOLA1 EPHX2 EQTN ERMARD EVC EXOC4 EXOSC1 EXOSC9 EXPH5 EYS F3 FAM174C FAM76B FANCF FDX1 FOCAD FTCD GALC GALNT8 GCSH GDA GEMIN4 GET1 GIN1 GINS2 GINS4 GLUL GLYCTK GNRH2 GOLIM4 GPR151 GPR157 GPR31 GRAMD2B GSE1 H6PD HAUS3 HAUS4 HCFC1R1 HHLA1 HS1BP3 HSPB7 HSPD1 HSPE1 HTR6 IFNGR1 IFT43 IK IL12A IL32 INKA1 IPO9 ISCA1 ITGBL1 IYD IZUMO2 JAGN1 KCNE4 KIAA0513 KIF19 KLHDC3 KLHDC4 KNOP1 KRTCAP2 LAMP5 LDLRAD3 LEMD1 LENG8 LIMA1 LRPAP1 LRRC53 LYPD1 LYPD3 LYRM4 MACIR MALT1 MAN2C1 MAP10 MAU2 MBIP MBLAC2 MBP MCEMP1 MEA1 MED10 MED30 MED9 MEDAG MGME1 MICAL2 MN1 MOCS1 MPRIP MRM3 MRPL42 MRPL43 MRPL54 MRPL58 MRPS18A MSH2 MXRA7 MYD88 NALCN NARS2 NCKAP5 NDUFA2 NDUFAF3 NDUFV3 NEIL1 NGB NSMCE2 ODF2L ODR4 OPA1 P4HTM PAG1 PCNT PDCD4 PDXK PEA15 PEPD PEX12 PGBD5 PHYHIPL PIGF PIGZ PIH1D1 PKDCC PLB1 PNPO PPHLN1 PPIF PPIL6 PPP1R26 PRDM11 PRIMA1 PRKN PRKRIP1 PRPF18 PRSS53 PSENEN PTCD2 PTGES3 PTPMT1 PXDC1 RANGRF RBM28 RBM44 RCSD1 RFX8 RHOH RMP64 RNASET2 RNF103 RPL18A RPL24 RPL32 RPL35A RPS24 RPS3 RPS3A RRP8 RRS1 RSAD2 RSU1 RWDD1 SAV1 SCG2 SCRG1 SCT SCYL2 SDHB SELENON SELENOP SETMAR SH3BP2 SH3D19 SHBG SKIDA1 SKP2 SLC25A32 SLMAP SMCHD1 SMG9 SMIM20 SMIM43 SNAPC5 SPATA19 SPATA2 SPC24 SPICE1 SPR SPRING1 SSX2IP ST3GAL5 STRAP SWSAP1 SYNE3 TAF10 TAF1B TBC1D31 TBCEL TECPR1 TET3 TEX14 TEX29 TFB1M THTPA THY1 TIRAP TMCO4 TMEM11 TMEM135 TMEM156 TMEM163 TMEM232 TMEM259 TMEM270 TMEM44 TMEM60 TMEM67 TNIP2 TNNI3K TP53I11 TP53I13 TPP1 TPR TRAF3IP2 TRAPPC8 TRIAP1 TRIM45 TSTD2 TYW3 UBC UBTD2 UMPS UNC80 UQCC4 USP54 VASN VGLL4 VOPP1 VPS35L WDR6 WFS1 WRAP53 YOD1 ZBTB35 ZBTB46 ZCCHC24 ZCCHC3 ZDHHC22 ZFAND3 ZNF236 ZNF408 ZNF598 ZNF646

Column: 10577_2020_9639_MOESM15_ESM.xlsx-1807-Input; 10577_2020_9639_MOESM15_ESM.xlsx-1162-Input
Caption: records associated with 5730 and 1162 human-specific regulatory SNC-linked genes, respectively (Supplemental Table Sets **S4**)  Supplemental Table Set S4. (XLSX 686 kb)
Genes (1158): ABCA1 ABCA12 ABCA4 ABCB1 ABCB4 ABCC6 ABCC9 ABCD1 ABCD3 ABCG8 ABHD12 ABHD4 ACADM ACADS ACADVL ACAN ACOX1 ACP3 ACSBG1 ACSL1 ACTA1 ACTC1 ACVR2A ACVR2B ADAM18 ADAM33 ADAM9 ADAMTS1 ADAMTSL4 ADARB1 ADCY5 ADD2 ADGRL3 ADGRV1 ADK AEBP2 AFG3L2 AGA AGFG1 AGPS AGTPBP1 AHI1 AHR AIPL1 AK7 AKT1 ALDH1A2 ALG10 ALG10B ALMS1 ALX4 AMELX AMHR2 AMN ANGPTL2 ANGPTL6 ANK1 ANK2 ANKFY1 ANKH ANO5 AP1S2 AP3B1 AP3D1 APAF1 APBA2 APC APP AQP2 AQP4 AR ARG1 ARHGAP32 ARHGAP6 ARHGEF10 ARID1B ARL3 ARSB ARX ASAH1 ASPA ASS1 ASXL1 ATF1 ATG16L1 ATG16L2 ATG5 ATG7 ATP1A1 ATP1A2 ATP1A3 ATP1A4 ATP2C1 ATP6V0A4 ATP7A ATP7B ATP8A2 ATP8B1 ATR ATXN1 ATXN2 ATXN7 AUTS2 AVPR1A AXIN2 B3GNT6 B4GALT1 B9D1 BAG3 BAP1 BARD1 BAZ1B BBIP1 BBS10 BBS2 BBS4 BCL2 BCR BICC1 BLM BLOC1S5 BMAL1 BMP4 BMP5 BMP7 BMPR1A BMPR2 BRAF BRCA1 BRCA2 BSCL2 BSN BTBD9 C1QTNF5 C9orf72 CA2 CA8 CABYR CACNA1A CACNA1C CACNA1S CADPS2 CAMK2A CAMKMT CAP1 CAP2 CAPS2 CASP3 CASP8 CASQ2 CASZ1 CAT CAV1 CAV3 CBLC CBS CC2D2A CCDC39 CCDC66 CCDC85C CCL2 CCM2 CCN6 CCND1 CCR7 CD200 CD36 CD40LG CD46 CDC42 CDH19 CDK5R1 CDK5RAP2 CDKAL1 CDKL5 CDKN1A CDKN1C CDKN2B CDON CDYL CEACAM16 CEBPB CECR2 CENPF CEP290 CEP63 CFAP418 CFD CFTR CHD2 CHD7 CHM CHN1 CHN2 CHORDC1 CHRM3 CHRNA4 CHRNA7 CHRNB2 CHRNE CHST3 CIITA CISD2 CITED2 CKB CLCN2 CLCN3 CLCN5 CLCNKA CLCNKB CLIP2 CLN5 CLN8 CLRN1 CMC1 CNGA3 CNGB1 CNGB3 CNTN1 CNTN2 CNTNAP2 COCH COL11A1 COL11A2 COL13A1 COL1A1 COL1A2 COL3A1 COL4A1 COL4A4 COL4A5 COL5A1 COL5A3 COL6A1 COL6A3 COL8A2 COL9A1 COLQ COMP COMT COPB2 COQ8A COX10 COX6A1 CP CPE CPLX2 CPN2 CPO CPS1 CRB1 CRB2 CRBN CREBBP CRH CRTC1 CRYAA CRYAB CRYGS CSF1 CSF2RB CSF3R CSMD1 CSNK1D CSRP3 CSTB CTH CTNNA1 CTNNA2 CTNNB1 CTSC CTSL CTSS CTSV CUL3 CWC27 CXCR4 CYP19A1 CYP1B1 CYP4V2 DAAM1 DAB1 DAG1 DAW1 DBP DCC DCHS1 DCN DCX DDB2 DDC DDHD2 DEAF1 DGKD DHTKD1 DIAPH3 DICER1 DIDO1 DIS3L2 DISC1 DLGAP4 DMD DNAAF11 DNAH11 DNAH5 DNAI1 DNAI2 DNASE2B DOCK1 DOCK7 DOK7 DOT1L DR1 DRC1 DRC4 DRD1 DRD2 DSG1 DSG3 DST DTL DTNBP1 DUOX2 DYM DYNC1H1 DYNC2H1 DYRK1A E2F1 EBF1 EBF4 ECE1 ECEL1 EDA EDAR EDN3 EDNRA EDNRB EFEMP1 EFEMP2 EFHC1 EFNA5 EFNB1 EGFR EGR1 EGR2 ELK3 ELN ELOVL4 EML1 EN2 ENAM EP300 EPAS1 EPB41 EPCAM EPG5 EPHA2 EPM2A ERCC3 ERCC4 ERCC5 ERG ESR1 ESRRB ETV6 EVC EXOC5 EXT1 EYA1 EYA4 F13A1 F3 F9 FADS1 FADS3 FAH FAM161A FANCA FANCC FANCF FANCL FAR2 FAT1 FBLN5 FBN1 FBN2 FBXO11 FCGR2A FECH FERMT1 FGD2 FGD4 FGF10 FGF14 FGF9 FGFR1 FGFR2 FGFR3 FH FHIT FHL1 FIG4 FKBP4 FKRP FKTN FLI1 FLNA FLNB FLT3 FMR1 FOSL2 FOXC1 FOXE1 FOXG1 FOXN1 FOXO3 FRAS1 FREM1 FREM2 FUS FUT8 FYN FZD3 FZD4 FZD9 G6PC2 GABRA1 GABRB3 GAD2 GADD45A GALC GALNT1 GALNT3 GAS2 GATA1 GATA3 GATA5 GBE1 GC GCK GCLC GDAP1 GDNF GFAP GFPT1 GFRA1 GHR GHRH GIT1 GJA1 GJA3 GJB1 GJB2 GJB6 GK GLB1 GLDC GLI3 GLIS3 GLUD2 GLUL GNAO1 GNAQ GNAS GNPAT GNPTAB GNRH1 GNS GOLGB1 GOPC GPC3 GPNMB GPR12 GPR132 GRB10 GRIA1 GRID2 GRIP1 GRM1 GRM5 GRN GTF2I GTF2IRD1 GUCY1A1 HAPLN1 HCCS HCN1 HCRTR2 HDC HEPACAM HEPN1 HEY2 HGF HGSNAT HHAT HIC1 HIF1A HIVEP2 HK2 HLF HMGN4 HNF4A HOXA1 HOXD13 HPS3 HRAS HSD17B4 HSPD1 HTR1A HTR2B HTR2C HTR4 HTT HYAL1 HYDIN ICOS ID3 ID4 IDS IDUA IFNG IFNGR1 IFNGR2 IFT140 IGF2 IGSF1 IHH IL10 IL13 IL1R1 IL2 IL22 IL33 IL4 IL4R IL6ST INPP5D INPP5F INSR INVS IQGAP2 IRF6 IRS1 IRS2 ITGA6 ITGB1 ITGB2 ITGB4 ITGB6 ITM2B ITPR2 ITPR3 JAG1 JAK1 JAK2 JAKMIP1 JUN KAT6B KATNIP KCNA1 KCNH2 KCNJ1 KCNJ10 KCNN2 KCNQ1 KCNQ2 KCNQ3 KDM3A KDM5C KERA KIF1A KIF1B KIF20B KIF21A KIF3A KIFBP KIT KL KLF15 KLHL31 KLHL41 KLKB1 KMT2A KRAS KRIT1 KRT10 L1CAM LAMA2 LAMA3 LAMB2 LAMB3 LAMC2 LAP3 LARGE1 LBP LBR LDB3 LDLR LDLRAP1 LEP LEPR LEPROT LGALS2 LGALS3 LGI1 LGMN LGR5 LIFR LIG4 LMNA LMNB1 LMO2 LMO4 LMOD3 LMX1B LOX LPIN1 LRAT LRFN2 LRP10 LRP2 LRP6 LRRC10 LRRK1 LRRK2 LRRTM1 LRTOMT LTBP2 LUM LYST MAF MAFA MAFB MAGI2 MAML2 MAN2A1 MAOA MAP2K1 MAP3K7 MAP6 MAPK1 MAPT MBD5 MBNL1 MC4R MCPH1 MDP1 MECOM MEN1 MEST MET MID1 MITF MKKS MME MMP14 MMP21 MMUT MNT MOCS2 MORC1 MPI MPP2 MR1 MSH2 MSRB3 MSTN MSX1 MSX2 MTA2 MTHFD1L MTM1 MTMR2 MTO1 MTPN MTR MTSS1 MUC19 MUC2 MUS81 MUSK MYC MYCN MYH7 MYH9 MYO3A MYO5A MYO5B MYO6 MYOCD MYOT MYPN NBEA NBEAL2 NBN NCAM2 NCOR2 NDN NDP NDRG1 NDST1 NDUFS4 NECTIN1 NEIL1 NEK1 NEK8 NEUROD1 NF1 NF2 NFIL3 NFIX NFKB2 NFKBIA NFKBIZ NHS NIPBL NKX2-5 NLGN3 NLK NLRP3 NMB NME7 NOG NOS1 NOS2 NOS3 NPC1 NPHP1 NPHP4 NPPA NPR3 NR0B1 NR1D2 NR1H4 NR2F2 NR3C1 NR3C2 NR4A2 NR5A1 NR6A1 NRCAM NRF1 NRG1 NRG3 NRP1 NRP2 NRXN1 NRXN2 NSD1 NSD2 NSMCE2 NTF3 NUP35 NYX OAT OCA2 OCRL ODC1 OFD1 OPA1 OPHN1 OPRM1 OSM OTC OTOF OTUD7A P3H1 PABPN1 PAFAH1B1 PAH PARK7 PARL PAX2 PAX3 PAX6 PAX9 PCARE PCDH15 PCLO PCNT PCSK1 PCSK5 PDE6A PDGFRA PDLIM3 PDLIM5 PDS5A PDSS2 PEPD PFKFB3 PGAP1 PHC1 PHEX PHOX2B PHYH PIK3R1 PIKFYVE PIN1 PITX2 PKHD1 PLA2G6 PLAU PLAUR PLCB1 PLD1 PLEC PLEKHM1 PLN PLOD1 PLP1 PLXND1 PMFBP1 PMM2 PMP22 PNPLA1 PNPLA3 POGZ POLG POLH POLR3A POMC POSTN POU4F3 PPARA PPARGC1A PPIB PPIP5K2 PPM1K PPP1R13L PPP1R3A PPP1R3C PPP3CA PPP3CB PPP3R1 PPT1 PRDM1 PREX1 PRF1 PRICKLE1 PRKCQ PRKN PRLR PRNP PROM1 PROX1 PRPH PRPH2 PRSS1 PRSS56 PSAP PSEN1 PSMC4 PTCH2 PTCHD1 PTGER4 PTHLH PTMA PTPRC PTX3 PUS1 PYGB QRFPR QSOX1 RAB18 RAB27B RAB28 RAF1 RAI1 RASA1 RASA3 RASGRP1 RASGRP2 RASSF3 RBP1 RBPJ RD3 RDX REEP1 RELN RELT RFX3 RHAG RHBDF2 RIPK4 RLBP1 RLF RNF170 ROBO1 ROR2 RPE65 RPGRIP1L RPL24 RPL38 RPS6KA3 RS1 RUBCN RUNX2 RUNX3 RXFP2 RXRA RYR1 RYR2 SACS SALL1 SALL4 SAP130 SATB2 SAV1 SAXO6 SBF2 SCG2 SCGB1A1 SCML1 SCN11A SCN1A SCN5A SCN8A SCNN1B SCT SCYL1 SDHD SELENON SELL SERPINA6 SERPINH1 SERPINI1 SERPINI2 SF1 SGCD SGCE SGCG SH2D1A SH3BP2 SH3PXD2B SH3TC2 SHANK2 SHH SHOX2 SIM1 SIX3 SLC12A3 SLC17A8 SLC1A1 SLC1A3 SLC20A2 SLC22A4 SLC24A5 SLC25A13 SLC29A1 SLC2A2 SLC34A1 SLC35C1 SLC35D1 SLC39A1 SLC39A8 SLC3A1 SLC4A11 SLC4A5 SLC4A7 SLC6A1 SLC6A3 SLC6A4 SLC6A5 SLC6A6 SLC6A9 SLC7A11 SLC7A5 SLC7A8 SLC9A6 SLC9A9 SLIT1 SLIT2 SLIT3 SLITRK1 SLITRK6 SMAD3 SMAD4 SMAD9 SMOC1 SMPD1 SMS SMURF2 SNAI2 SNAP25 SNCA SOD2 SOS1 SOST SOX11 SOX21 SOX3 SOX9 SP4 SP5 SPATA16 SPATA7 SPEF2 SPINK5 SPR SPRED2 SPRY2 SPTB SPTBN1 SPTLC2 SRC SRGAP2 SRGAP3 SRR SRSF2 SSUH2 STAT1 STAT3 STAT4 STK39 STX11 STX1A SUCLA2 SUCO SUMF1 SYCP3 SYN1 SYN3 SYNE1 SYP TACR1 TACR3 TAFA3 TAL1 TBC1D32 TBX1 TBX19 TBX22 TBX3 TCF4 TCOF1 TDP1 TECTA TFAM TFAP2B TG TGFB1 TGFB2 TGFBR2 TGIF1 TGM2 THBS1 THRA THRB TIFA TIMD4 TIMP3 TLR2 TLR4 TLX3 TMC1 TMEM207 TMEM218 TMEM67 TMOD1 TNC TNFRSF13B TNFRSF1B TNFSF13B TNFSF15 TNFSF4 TNNI3 TNNT2 TP53BP2 TP53INP1 TP63 TP73 TPH2 TPM1 TPO TPP1 TPR TRAF3IP2 TRAK1 TRHR TRIM32 TRMU TRPS1 TRPV3 TRPV4 TSC1 TSC2 TSHR TSPAN12 TTC21B TTC7A TTC8 TTLL1 TTN TTR TUBA1A TUBB TUBB2B TULP1 TWIST1 TXNIP TYK2 UACA UBE3A UBIAD1 UBR1 UCP2 ULK4 UQCRFS1 USH2A USP1 VANGL1 VANGL2 VCP VEGFA VEGFC VIM VIT VLDLR VPS13A VRK3 WASHC5 WDFY3 WDR11 WDR19 WDR62 WFS1 WHRN WNT1 WNT5A WNT7A WNT7B WRN WT1 WWTR1 XDH XPA XPC YME1L1 YWHAE YWHAZ YY1 YY2 ZBTB18 ZDHHC13 ZDHHC17 ZDHHC9 ZEB1 ZEB2 ZFPM2 ZFYVE26 ZIC1 ZIC3 ZIC4 ZNF366 ZNF423 ZNF462 ZNF474 ZNF521
